Paper: PMC10029917
Source: Rummagene, which extracts columns of genes from supplementary tables. Genes are given as human symbols even where the study used another organism, and not in the table's order.

Column: fonc-13-1141417.nxml--Gene
Caption: Shanghai sangon biotech, and the upstream and downstream primer sequences are shown in the **Table 1**  qPCR primer sequenceSPON2reverseALPK2LGALS12OLR1TRPV4β-actin
Genes (5): ALPK2, LGALS12, OLR1, SPON2, TRPV4
